Paper: PMC2791039
Source: Rummagene, which extracts columns of genes from supplementary tables. Genes are given as human symbols even where the study used another organism, and not in the table's order.

Column: mv-v15-2649.nxml--Gene
Caption: -B1, and ephrins -A1, -A2, -A3, -A4, -A5, and -B2, using primers shown in **Table 1**  PCR PrimersEph-A5Eph-A6Eph-A7Eph-B1ephrin-A1ephrin-A2ephrin-A3ephrin-A4ephrin-A5ephrin-B2
Genes (6): EFNA1, EFNA2, EFNA3, EFNA4, EFNA5, EFNB2
